Paper: PMC7972992
Gene lists read by software from the paper's tables and supplementary files (Rummagene). Names were converted to human gene symbols, whatever the organism studied; row order is not kept.

Column: mmc2.xlsx-Eigengene_clusters-Table_S1_relating_to_Figure_1
Caption: COX2-dependent SASP genes, we identified eigengene clusters with similar behavior between conditions (Figure 1K; **Table S1**)  Table S1. Eigengene clusters from mRNA-seq data presented in Figure 1, related to Figure 1
Genes (113): ABHD11, ABHD6, ADAMTS14, ADAMTS9, ANKRD33, ANOS1, ANPEP, APLP1, AREG, CA12, CCL3, CD109, CD68, CD83, CDCP1, CDON, CELSR1, CREG1, DIPK2A, DNASE1L1, DNER, EIF2AK3, ENDOD1, ENPP4, EPOR, EREG, ERN1, FAM180A, FGFRL1, FLRT3, FOLR3, GDF15, GHR, GM2A, GPNMB, H6PD, HBEGF, IDUA, IFNE, IGDCC4, IGFBP1, IL1RN, IL23A, IL27RA, IL33, IL6R, ITGA2, ITGAX, ITGB3, ITGB8, JAG1, KDM7A, KITLG, LAMA1, LAMA4, LDLR, LGALS3BP, LIF, LPCAT1, LRP8, LYNX1, LYPD3, MDGA1, MFAP3L, MMP10, MMP12, MMP15, MMP3, NAGLU, NECAB3, NPPC, NRP1, NTN1, OSBP2, P4HA2, PAPLN, PGF, PLTP, PODXL, PRKCZ, PTGDS, PTPRR, QPRT, RCN3, RDH10, REEP2, SBSN, SCN1B, SEMA3F, SEZ6L2, SMOC1, STC1, STX1A, SULF2, TBC1D16, THBD, TIMP1, TMEM131, TMEM59L, TNFRSF10A, TNFRSF10C, TNFRSF1B, TNFRSF25, TNFSF15, TPP1, TSKU, ULBP1, VEGFC, VGF, VLDLR, VSTM2L, VWCE, VWF

Column: mmc2.xlsx-Eigengene_clusters-Unnamed_1
Genes (119): ABHD13, ACP3, ACVRL1, ARHGAP25, ARHGAP6, ASPHD2, B2M, BBS10, BMP2, BPNT1, C1GALT1C1, C1QBP, C1orf53, C3, C5orf15, CACNA2D3, CCDC107, CCDC126, CCNB1IP1, CD163L1, CD46, CGRRF1, CIAO2A, CKLF, COL10A1, COLEC10, COX16, CSF2, CST1, CST2, CST3, CST4, CTSH, CTSS, CXCL1, CXCL6, CXCL8, DCBLD1, DIO2, DKK2, DLL3, DNAJB9, DNALI1, EDN1, EMILIN2, EPHB6, EPHX4, ESM1, FKBP14, GALNT1, GDPD1, GLIPR1, HIKESHI, HLA-DPB1, HSPA13, IAH1, ICOSLG, IL11, IL1A, IL1RAP, IL31RA, IL4I1, IL6, IRAK3, ISCA2, ITGAE, KRR1, LGALS8, LIPG, LRRC17, LY6G5C, MGST2, MMP16, MMP7, MRPL14, MRPL58, MYEOV, NDP, NETO1, NME1, ODAPH, OLFM2, OSMR, PCDH9, PDCD2L, PLAT, POSTN, PPIC, PRSS23, PSG1, PSG2, PTRH2, QPCT, SAA1, SAA2, SCG5, SDF2, SERPINA9, SERPIND1, SERPINI1, SIGLEC15, SLAMF8, SLC46A3, SPESP1, SRPX2, TFPI, TMED2, TMEM156, TMEM59, TMEM67, TMX4, TNFAIP6, TNFRSF11B, TNFRSF21, TRMT61B, UBXN4, UBXN8, VPS29, WNT16

Column: mmc2.xlsx-Eigengene_clusters-Unnamed_2
Genes (99): ADAM15, ADAMTS1, ADAMTSL1, ADAMTSL5, ADM2, ANGPTL2, ARSJ, B4GALT1, BACE2, CD248, CDH4, CEACAM19, CELSR3, CLU, CNTN3, COL1A2, CPA4, CRY2, CSF1, CSPG4, DDR1, EFEMP1, EFNB1, EFNB2, ELFN1, EPHB2, ERBB2, FAM171A1, FBLN2, FBN1, FLRT2, FMN1, FN1, FOXRED2, GAA, GABBR1, GPC1, GPC6, GPX3, HGF, HHIPL1, HSPG2, IGFBP6, IL17RE, IRF2BP2, ITGA3, ITGBL1, ITPRIP, KREMEN1, LAMA5, LAMB2, LIFR, LRP1, LRP11, LTBP3, LTBP4, MAMDC2, MATN2, MCAM, MDFIC, MDK, MET, MIA3, MMP19, MOXD1, NCAM2, NID2, NLGN2, NOTCH2, NOTCH3, NRP2, NT5DC3, PCDH1, PCDHGC3, PLA2G15, PLXNA3, PLXNB3, PLXND1, PTPRB, PTPRM, PTPRN, PTPRS, PYCR1, ROBO1, SCARA3, SCUBE2, SELPLG, SEMA3B, SEMA3D, SERPINE1, SFRP1, SLC48A1, SPG11, TCN2, TGFBR1, TGFBR3, THSD1, TNK2, TUB

Column: mmc2.xlsx-Eigengene_clusters-Unnamed_3
Genes (94): A2M, ACE, ADAM19, ADM, ALG14, AMIGO2, APLN, ARSK, BMP4, BMP7, BTD, BTN3A2, C1QTNF2, CAMK4, CCDC134, CCN4, CD302, CDH6, CFH, COL12A1, CTHRC1, CTSC, DDIAS, DLL4, DMD, EDIL3, ELN, ELP4, FBXO5, FSTL1, GGH, GLT8D2, GPX7, GSG1, HDHD5, HFE, HHIP, HSD17B11, HSD17B2, HSP90B1, IGFBP3, IGFBP7, IL15RA, IRAG1, ITGA1, ITGA6, ITGA8, ITGAV, KISS1, KLHL5, LAYN, LEPR, LRIG3, LRRC8D, LRRN3, LRRN4CL, LSAMP, LUM, LYPD1, MATN3, MFAP2, MSRA, NIPSNAP3A, NNAT, NPTN, NTF3, NTM, OBI1, PAM, PCDH18, PDGFB, PDGFD, PDIA4, PHLDB2, PLCH2, PLXDC2, PSG9, RASL11A, RMI1, ROBO2, SEMA6A, SLITRK6, SORT1, SPARC, SUSD2, TEAD4, TEK, TGFB2, THBS1, TMEM108, TMEM123, TMX3, TYRP1, WFDC1
